Paper: PMC5224237
Gene lists read by software from the paper's tables and supplementary files (Rummagene). Names were converted to human gene symbols, whatever the organism studied; row order is not kept.

Column: cin-16-2017-001.nxml--GENE
Caption: = 0.17 is also identified in classifying the patients in high- and low-risk groups (**Table 4**)  Summary of univariate and multivariate analyses of SNP associations with overall risk based on the Cox PH modelSEMA6ALOC340073ZFHX3IntergenicLOC283761TRPC4RASGEF1BGABRG3ASB13LMX1ADQ5982890DGKZDLGAP2
Genes (9): ASB13 DGKZ DLGAP2 GABRG3 LMX1A RASGEF1B SEMA6A TRPC4 ZFHX3
